Paper: PMC13651161
Gene lists read by software from the paper's tables and supplementary files (Rummagene). Names were converted to human gene symbols, whatever the organism studied; row order is not kept.

Column: v1.xml-Table_1-Gene
Genes (5): NBEAL1 MORF4L1 MIA3 CDKN2B SLC22A3

Column: 12872_2026_6297_MOESM1_ESM.docx-9-Locus
Genes (28): YY1 MTUS2 NIPBL PRDM15 COX6A1 ZDHHC17 SLC36A3 LPL ZPLD1 DIPK1B SGIP1 GTF3C5 MORC1 SYK EPYC SEMA3A MUCL1 CCSER1 LPA MECOM SLC22A3 ITGA1 WSCD1 CALN1 RMND5B SLC22A2 CELSR2 PRKCI

Column: 12872_2026_6297_MOESM1_ESM.docx-10-Gene
Genes (70): EPOR ZFP36L2 GUCY1A1 FGD5 DRG2 ICA1L BROX TOMM40 TAF1A PDLIM7 APOE LIPA PLG CARF YIPF2 NBEAL1 EHMT2 SMAD9 PCCB COL4A1 PHACTR1 AIDA MIA3 RAB11B UTP6 SMAD3 KIAA0040 FAM177B FCHO1 ACTRT2 LPL BCL2L15 FURIN PPFIA1 IGF2R NECTIN2 EHBP1 SREBF1 TGFB1 ZC3HC1 AGPAT4 CMIP SH2B3 HLA-C THADA ICOSLG MAP1S CDKN2B NDUFAF6 ZNF326 MORF4L1 TOM1L2 SLC22A3 NEU1 ZNF652 ADAMTS7 MAT2A TNRC18 LDLR SLC22A1 WDR12 FES SMG6 CELSR2 OR56A3 ATXN2 SLC22A2 LPA GGCX INTS8
